Paper: PMC4425372
Source: Rummagene, which extracts columns of genes from supplementary tables. Genes are given as human symbols even where the study used another organism, and not in the table's order.

Column: pone.0125660.s003.docx-0-Fragment
Caption: (NM ID: 7284, chr16:28,854,296–28,857,590, positions given for GRCh37/hg19). All primers can be found in (**S3 Table**)  List of primers and screening methods for all analyzed genes (APOBR, SULT1A1, SULT1A2 and TUFM).(DOCX)  Click here for additional data file
Genes (10): F2 F11 F12 F7 F9 F8 F5 ATP5PF F10 F3
